Paper: PMC3857031
Gene lists read by software from the paper's tables and supplementary files (Rummagene). Names were converted to human gene symbols, whatever the organism studied; row order is not kept.

Column: v1.xml-Table_2-Gene_Name
Genes (36): SMAD5 DCP1A DDX6 DGCR8 AGO1 PRMT5 XPO5 DHX9 DDX20 PRKRA SMAD6 SMAD2 DICER1 TNRC6A DCP2 TNRC6B MOV10 AGO4 DDX17 SMAD9 AGO2 SMAD7 BMP1 TARBP2 RANGAP1 SMAD3 TGFB1 GEMIN4 HNRNPA1 ADAR SMAD4 DROSHA SMAD1 AGO3 DDX5 BMP2
